Paper: PMC6181428 (part 2 of 2)
Source: Rummagene, which extracts columns of genes from supplementary tables. Genes are given as human symbols even where the study used another organism, and not in the table's order.

Column: pgen.1007707.s013.xlsx-MZ_twins_GSE105018-Unnamed_4
Caption: [67]. We first identified a total of 1,289 VMRs (8,251 CpGs) in these twins (**S7 Table**)  VMRs defined by analysis of methylation in 426 individuals, representing 213 pairs of monozygotic twins.(XLSX)  Click here for additional data file
Genes (626): ABAT, ABO, ACAD8, ACY3, ADAMTS17, ADAMTSL5, ADAP1, ADARB2, ADCY4, ADGRA2, ADGRB1, ADGRD1, ADGRL3, AGAP3, AHRR, AIF1, AIM2, AIP, AKAP12, AKR1E2, AKR7L, ALLC, ALPI, ALPL, AMN, AMPD3, ANKDD1B, ANKH, ANKMY1, ANKRD2, ANKRD22, ANKRD30B, ANO1, APOB, APOL3, ARHGAP35, ARHGEF10, ARHGEF4, ARL5C, ARPC1B, ASB13, ASB2, ASIP, ASTL, ATG16L2, ATP11A, AURKC, AVIL, B3GNT3, B4GALNT2, BAHCC1, BBS2, BCL2, BEGAIN, BMP7, BNIP3, BRD2, BRSK2, C1orf141, C22orf15, C4BPA, C5orf63, CA5A, CACNA1D, CACNA2D2, CACNB2, CALHM6, CARMIL2, CARS1, CAST, CASZ1, CAT, CCDC102A, CCDC144A, CCDC17, CCDC185, CCDC57, CCKBR, CCL25, CCNP, CD1D, CD247, CD300A, CD6, CD8A, CDH13, CDH20, CDKL4, CDX1, CEBPE, CECR2, CELSR1, CERS3, CES1, CETP, CFAP161, CFAP46, CHD3, CHL1, CHLSN, CHORDC1, CHST1, CIAO3, CIZ1, CLCN7, CLDN10, CLDN9, CLEC3B, CMYA5, CNKSR1, CNPY1, COL20A1, COL23A1, COL4A2, COL5A2, COL9A2, COLEC11, COMTD1, COX6A2, CRB2, CRIP2, CRISP2, CRTAC1, CRTC1, CSGALNACT1, CSTA, CTBP2, CYP1A1, CYP2E1, CYP4F11, CYRIA, DAB1, DAPL1, DCBLD1, DCDC2C, DDAH1, DDO, DDR1, DDX43, DEF8, DGKQ, DHRS4L2, DHX16, DIP2C, DLGAP2, DNAH1, DNAJB13, DNAJC15, DNHD1, DOC2B, DOK7, DPP10, DPPA4, DPPA5, DRD4, DUSP6, EBF3, EBF4, EIF2D, EIF4E, ELANE, EPHA4, EPS8L1, ERICH1, ESPN, ESPNL, ESRRG, EVI5L, EVPL, EXOC3L2, FAAP20, FAM163A, FAM171A2, FAM234A, FASLG, FBXO2, FBXO27, FBXO47, FGD4, FGF12, FGFR2, FGR, FIBIN, FILIP1, FMOD, FOXF2, FOXK1, FOXK2, FRMD4A, FUCA1, FXYD1, FYB1, FZD1, FZD7, GABRG1, GALNT2, GALNT9, GAS7, GDF7, GET4, GFI1, GFPT2, GIMAP4, GJA3, GLRA1, GNG7, GNG8, GP6, GP9, GPD2, GPR35, GSDMD, GSE1, GSTA4, HAL, HAPLN1, HCN2, HDAC4, HFE, HGF, HIVEP3, HLA-A, HLA-C, HLA-DMB, HLA-DPA1, HLA-E, HOOK2, HOPX, HOXA2, HOXA4, HOXB3, HOXB7, HOXC4, HOXC9, HSD17B7, HSF5, HSPB6, HTR3A, HTT, IFFO1, IFI44L, IFITM1, IFITM5, IFNGR2, IGF2BP1, IGF2BP3, IGSF10, IGSF9B, IHO1, IL32, INPP5A, INPP5D, IRF6, ISOC2, ITK, IZUMO2, JAKMIP3, KCNA6, KCNG1, KCNG2, KCNIP4, KCNK15, KCNMB3, KCNN3, KCNQ2, KIAA0040, KIAA0319, KIF25, KIF26B, KIRREL3, KLB, KLF6, KLHDC7A, KLHDC7B, KLHL35, KLK15, KRT27, KRT3, LAIR2, LAMA1, LAMB2, LASP1, LAX1, LCK, LDHAL6A, LDHC, LDHD, LDLRAD4, LGR6, LHX3, LHX6, LHX8, LIG4, LINGO3, LMTK1, LMTK3, LOC728392, LRCOL1, LRG1, LRRC27, LTBP1, LTBP3, LYNX1, LYPD8, MAD1L1, MAEA, MAFG, MAP3K9, MAPK11, MAST3, MBP, MCF2L, MDGA1, MEGF6, MFSD6L, MICA, MOBP, MOG, MOV10L1, MPL, MROH6, MRPL21, MS4A3, MSX1, MTCL3, MTLN, MTNR1B, MTUS2, MUC4, MUC5B, MXRA8, MYO1G, MYO7A, MYOM2, MYRF, MYT1L, NANOS2, NAPRT, NAPSA, NAV1, NBPF19, NDRG4, NEURL1, NFATC1, NFE2L3, NFIC, NINJ2, NKAIN3, NKX1-1, NOM1, NPAS3, NPFFR2, NR4A2, NRP2, NRXN1, NTM, NTNG1, NUDT12, NXPH2, OBI1, OCSTAMP, OLFM3, OPCML, OR2J3, OR2L13, OSBPL5, OXT, PABPC3, PACS2, PACSIN1, PALD1, PAOX, PCBP3, PCCA, PCDHA1, PCDHB11, PCDHB15, PCDHB16, PCDHB3, PCDHB4, PCDHB5, PCDHB6, PCDHB7, PDE1C, PER3, PERM1, PF4, PGAM2, PGBD5, PGGHG, PIGQ, PITPNC1, PIWIL1, PKD2L2, PKP3, PLAT, PLCXD3, PLD6, PLEC, PLEKHH3, PLOD2, PM20D1, PNLDC1, PNLIPRP2, PNMA8A, PON1, POU2AF1, POU6F2, PPFIA4, PPP1R16A, PPP1R18, PRDM1, PRDM16, PRDM7, PRDM8, PRDM9, PRKCZ, PRMT2, PRR15, PRR23C, PRSS21, PRSS22, PRSS50, PSKH2, PSMB2, PTGFRN, PTGR3, PTH1R, PTPRE, PTPRN2, PXDNL, QTGAL, RAB11FIP3, RANBP17, RAP1GAP2, RARRES2, RASA3, RASGEF1C, RASSF5, RASSF9, RBM38, RBM46, RBM47, RBMXL2, RCAN3, RDH8, RFPL2, RGL3, RGMA, RGS14, RIMBP2, RIPOR2, RNF19A, RNF39, RPH3A, RPH3AL, RPS6KA2, RPTOR, RTP5, RUFY1, RUNX1, RUNX3, RXFP3, RYR1, S100P, SACK1A, SACK1H, SAMD11, SCAND3, SCART1, SCRIB, SDHAF1, SDK1, SDK2, SH3BP2, SH3PXD2A, SHANK2, SHISA3, SHROOM3, SKAP2, SKI, SLAMF8, SLC12A4, SLC17A9, SLC1A4, SLC23A1, SLC35F3, SLC38A11, SLC38A4, SLC39A4, SLC43A2, SLC44A2, SLC45A4, SLC5A1, SLC6A18, SLC9A3, SLC9C1, SLFN12, SLITRK5, SLPI, SMIM24, SMTNL2, SMYD4, SNED1, SORBS2, SORT1, SOSTDC1, SOX30, SOX9, SPAG1, SPATC1L, SPIB, SPMAP1, SPON1, SPRED2, SPRED3, SRD5A2, SRPRB, SRRM4, SSR3, ST6GALNAC1, STAT3, STK32C, STK38L, STMP1, SUCLA2, SULT1C2, SUN1, SVOPL, SYTL1, TACSTD2, TAGLN3, TBC1D16, TBCD, TBPL2, TC2N, TCAF1, TFAP2E, THEMIS, THSD4, THSD7A, TIMP2, TJP1, TLR6, TMEM100, TMEM114, TMEM132C, TMEM151B, TMEM175, TMEM184A, TMEM200C, TMEM232, TMEM243, TNFRSF19, TNFRSF9, TNNI3, TNNT1, TNNT3, TNRC6C, TNXB, TOLLIP, TOP1MT, TOX3, TP53INP1, TP53RK, TP63, TPPP, TRAF3, TRAK1, TRAPPC9, TREM1, TRIB1, TRIM26, TRIM27, TRIM61, TRPM2, TRPM4, TRPM8, TSHR, TSKS, TTLL10, TYRO3, TYW2, UBASH3A, UHRF1, UNC13D, UPF2, UPK1B, URAD, VAMP5, VIPR2, VPS26C, VSTM1, VWA3B, VWDE, WBP2NL, WDR90, WDR97, WIPI2, WNK4, WNT5B, WNT6, WT1, YWHAG, ZBTB44, ZBTB46, ZC3H12D, ZC3H3, ZDHHC14, ZFYVE28, ZMYND15, ZNF248, ZNF251, ZNF266, ZNF331, ZNF423, ZNF516, ZNF541, ZNF578, ZNF696, ZNF714, ZNF718, ZNF727, ZNF875, ZSCAN1, ZSWIM9

Column: pgen.1007707.s010.xlsx-Fibroblasts-Unnamed_2
Caption: of between 11 and 467 distinct co-regulated VMRs (median module size, n = 41) (**S4 Table**)  Genes associated with networks of co-regulated VMRs defined by WCGNA in neurons, glia, B cells, T cells and fibroblasts.Based on the Networks of co-regulated VMRs defined by WCGNA (Supplementary S3 Table), VMRs were associated with the genes they regulate based on either their localization within ±2kb of transcription start sites, overlap with DNAseI hypersensitive sites that showed significant association in cis with gene expression levels (Sheffield et al., 2013), and significant associations between methylation and gene expression levels (eQTMs) in T cells, B cells, fibroblasts (Gutierrez-Arcelus et al., 2013) and monocytes (Liu et al., 2013).(XLSX)  Click here for additional data file
Genes (14): ARHGAP42, ART4, CLIC5, CTSK, GATA2, GRAP2, KRTAP24-1, LMO3, LRIT2, NAV2, NR2F1, RHAG, TESMIN, TMCC1

Column: pgen.1007707.s010.xlsx-Fibroblasts-Unnamed_3
Genes (5): GDF7, IRS1, MSX1, SFRP2, TBX3

Column: pgen.1007707.s010.xlsx-Fibroblasts-Unnamed_4
Genes (7): HLX, RIN2, SDK1, SLC2A1, SP5, TRPS1, WWOX

Column: pgen.1007707.s010.xlsx-Fibroblasts-Unnamed_5
Genes (36): ARHGAP42, BATF, BHLHE40, COL12A1, DNAAF5, ELF1, EMX2, GRB2, GRIK2, HNF1B, HOXB2, HOXB3, HOXB4, HOXB6, HOXC4, HOXD12, HOXD9, HSPB3, IQCE, IRS1, ITPKA, KIAA0930, LRBA, MAB21L2, MAD1L1, PANK2, PFKP, RASA3, SFRP2, SLC12A7, SLC24A2, SNAI2, SRGAP3, TRANK1, TRPS1, WWOX

Column: pgen.1007707.s010.xlsx-Fibroblasts-Unnamed_6
Genes (9): HOXA13, HOXB3, HOXB5, HOXB6, HOXB7, HOXB8, HOXB9, HOXC4, HOXD3

Column: pgen.1007707.s010.xlsx-B-cell-Unnamed_1
Genes (70): AHNAK, AQP9, ATP2B2, BDH2, C6orf47, CARD18, CC2D2A, CCL5, CERS2, CHCT1, CHSY1, DAPL1, DCD, DEFB129, DLC1, DLG2, DLGAP2, EXOC3L2, FBXL13, GASK1B, GJB3, GLT1D1, GLYAT, GPANK1, GPR15, IFITM1, IGF2, INS-IGF2, IRAG1, KCNQ3, KCTD12, KRT2, KRTAP4-8, LDHAL6A, LRRC17, MFAP3L, MOG, MYH4, NTM, OC90, OPCML, OR1E2, OR2H1, OR51A7, PCDH15, PCDHB13, PF4, PIP, PLEKHH3, PRSS41, PSMB9, PTPRZ1, RBM46, RIMBP2, RTN1, RUNX3, SCGB3A2, SLC35F3, SLC36A2, SPACA1, SPINK5, SRPRB, STC1, TAP1, TMEM132D, TRIM21, VMP1, VWDE, ZBTB7C, ZNF500

Column: pgen.1007707.s010.xlsx-T-cell-Unnamed_1
Genes (9): BTNL2, GTF2A1L, HAPLN1, LOC728392, MEAK7, POU2AF2, QTGAL, SPIRE2, STON1-GTF2A1L

Column: pgen.1007707.s010.xlsx-T-cell-Unnamed_2
Genes (94): ACSF3, ADGRG3, AEN, AGO2, AHRR, ANKFY1, APLP2, APOL3, BCL11B, C2, CD2, CD226, CD247, CD28, CD300A, CD300LB, CD3D, CD3E, CD3G, CD7, CD96, CHFR, CHI3L2, CLNK, CLSTN1, CNR2, CXCR6, CXXC5, CYFIP2, DEFB129, DENND2D, DGKA, EPGN, FASLG, FCGRT, FSD1, FYB1, FYCO1, GARIN3, GIMAP7, GP5, GPR55, GPSM3, HLA-E, IFITM1, IFT140, IL10, IMMP2L, IQCN, KLF13, KSR1, LAMA3, LCK, LDLRAD4, LMO7, LRRN3, LTA, LY86, MGAT4A, PASK, PBX2, PIK3CD, POU2AF1, PRDM1, PRR5L, PTGFRN, RASA3, RASSF5, RETNLB, RPTOR, RTP5, RUNX3, SH3TC1, SLFN13, SMYD1, ST6GALNAC1, STARD13, STRA6, THEMIS, TMEM204, TMIGD2, TNFRSF19, TOP1MT, TRIM4, TTC38, TXK, UBASH3A, VAMP5, VMP1, ZBTB12, ZBTB18, ZC3H3, ZHX2, ZNF589

Column: pgen.1007707.s010.xlsx-T-cell-Unnamed_3
Genes (6): A1BG, CDH20, DPPA5, PLOD2, PXDNL, RXFP3

Column: pgen.1007707.s010.xlsx-Glia-Unnamed_1
Genes (16): ATP11A, METTL15, PCDHA1, PCDHA2, PCDHA3, PCDHA4, PCDHA5, PCDHA6, PCDHA7, PCDHB2, PCDHB3, PCDHB6, SYCP1, TMEM244, UBE2C, WDR90

Column: pgen.1007707.s010.xlsx-Glia-Unnamed_2
Genes (5): ADGRD1, CYP26C1, NR2F1, ZIC1, ZIC4

Column: pgen.1007707.s010.xlsx-Glia-Unnamed_3
Genes (11): AGAP1, ANKS1A, ARPP21, B9D1, BCL6, C2CD4D, DLX1, ESRRG, PRDM16, PRKAR1B, PRRT1

Column: pgen.1007707.s010.xlsx-Glia-Unnamed_4
Genes (348): A1BG, ABR, ACY3, ADAM19, ADAP1, ADARB2, ADCY2, ADGRB1, AGAP1, AGO2, AIFM2, AJAP1, AKAP6, AMOTL2, AMPD3, AMZ1, ANKUB1, AOAH, APC2, APOD, AQP4, ARHGAP27, ARHGEF10, ARHGEF25, ARRDC2, ARSI, ASPA, ASPNAT, ASPRV1, ATP11A, ATP13A4, ATP1A2, AUTS2, AXIN2, B3GNT5, B4GALNT1, BAHCC1, BCL6, BEST3, BHLHE40, BMP7, BPGM, BRD9, BST2, C5orf63, CABLES1, CAMK1D, CAMK2A, CAMTA1, CASP8, CASZ1, CDC42BPB, CDH19, CDK6, CDKN1A, CEBPD, CEP295NL, CHI3L1, CLDN14, CLDN20, CLYBL, CMIP, CNDP1, CNDP2, CNPY1, CNTN2, COL11A2, COL23A1, COMMD3, COMMD3-BMI1, COQ8A, CPA2, CPE, CRYL1, CTBP2, CTXND1, CUEDC1, CYP7B1, CYREN, CYTH2, DACT2, DBNDD2, DCTN1, DCUN1D2, DHRS3, DIP2C, DLGAP1, DLL1, DMRTA2, DNAH10, DNMT3A, DPYSL2, DRC9, DRD4, DTNA, DYSF, EDNRB, EGFL8, EHBP1, ELSPBP1, EN2, ENTPD3, ERLN, ERMN, ESRRG, ETS1, FAM193A, FAM227B, FBXL13, FBXW8, FGF11, FGF7, FGFR2, FOXO6, FRK, FRMD4A, FUT8, FXYD1, FXYD6, FXYD6-FXYD2, GABBR1, GASK1B, GDNF, GIMAP8, GNA12, GRIN2B, GRIP1, H2BC12, H4C9, HAPLN2, HDAC4, HIP1R, HLX, HOXD3, HSPA12A, HTRA1, IFNGR2, INF2, INPP5A, IQCE, IQSEC1, ITPRIP, JAK1, JAKMIP3, JDP2, KALRN, KANK1, KCNU1, KCTD2, KDM4B, KIAA0232, KIAA1143, KIF15, KIF25, KIRREL2, KLF6, KLHL26, KLHL3, KRTAP2-3, LCE2A, LDB3, LDLRAD4, LGR5, LHX2, LIMD1, LMO3, LRP4, LRP5, LRRC17, LRRN1, LSMEM1, MAD1L1, MAP2K3, MAT1A, MBP, MC1R, MCF2L2, METAP1D, MKS1, MOBP, MOG, MVB12A, MYLK, MYO10, MYOT, MYRF, NACAD, NAGLU, NCAM1, NDRG1, NDST4, NEU4, NF1, NINJ2, NR2E1, NR2F1, NRXN1, NRXN3, NTN1, NTNG2, NUAK1, OMG, OPALIN, OTX1, PACRG, PASK, PAX6, PCK1, PCSK6, PDE4B, PDE7B, PDGFA, PDIA6, PF4, PIP4K2A, PLCG2, PLEC, PLEKHO1, PMEPA1, PMP2, PMP22, PPP1R18, PRDM16, PRDM2, PRKAR1B, PRKCA, PRKCZ, PROX1, PRRT1, PRRX1, PRSS54, PSMG3, PTGR3, PTK2B, PTPRE, PTPRN2, PYGO1, RALB, RAMP1, RASA3, RASAL1, RECQL5, RFX4, RGMA, RGS12, RNASE1, RNF19A, RPL13, RPS6KA2, RRS1, SASH1, SATB1, SATB2, SCGB2B2, SCLY, SDCCAG8, SDK1, SELENOP, SEMA5A, SEMA6C, SEPTIN4, SEZ6L2, SGK1, SH3BP2, SH3BP4, SH3TC2, SKIDA1, SLC15A4, SLC16A8, SLC22A8, SLC25A45, SLC38A10, SLC39A11, SLC45A4, SLC5A11, SLCO3A1, SLN, SMAD3, SMIM5, SMPDL3A, SOD3, SORCS2, SOX1, SOX21, SOX9, SPART, SPATA22, SPIDR, SPP1, SPRY2, ST18, ST3GAL6, STING1, STK32C, STOX2, SYNJ2, TAAR6, TAGLN, TBC1D16, TBCD, TECTB, TFB1M, THBS4, TIMP2, TMC2, TMCC1, TMEM140, TMEM235, TMEM237, TMEM244, TMTC4, TNFSF12-TNFSF13, TNFSF13, TOLLIP, TP63, TPT1, TRIB2, TRIM26, TRIM54, TSPAN8, TTYH3, TULP4, UCN, UNC5C, USP42, USP6NL, VAX1, VAX2, VGLL4, VNN1, VSTM2B, WNT3, WSB2, XAF1, XKR6, XXYLT1, YPEL4, ZBTB20, ZBTB7A, ZFP36L1, ZFP42, ZIC1, ZIC4, ZMIZ1, ZNF385A, ZNF536, ZNF703, ZNF710

Column: pgen.1007707.s010.xlsx-Neuron-Unnamed_1
Genes (42): ABR, ABTB3, ADARB2, ANKRD44, ANKRD53, ARHGAP32, BNIP3, CARD11, CEP295NL, CIZ1, ELFN1, EOMES, HDDC2, KAZN, LGALS3BP, LMO3, LPL, MACROD1, MAD1L1, METAP1D, NFASC, NR4A2, PDGFA, PLCL2, PNOC, PROX1, PTPRN2, RASA2, RGS12, SLC15A2, SLC17A6, SLC38A10, SLC6A1, SLN, SMOC2, SRGAP3, SSH1, TEX47, TIMP2, TXLNB, VWA5A, ZNF804B

Column: pgen.1007707.s010.xlsx-Neuron-Unnamed_2
Genes (67): ABHD11, ADGRD1, AGO2, AMPD3, ANKFY1, ANKRD11, ANKRD44, ARHGAP32, ATP11A, CSMD2, CUL1, CUX1, DLGAP2, DNAH3, EMP2, EOGT, EPN1, FAM107A, FOXK2, FOXP1, FSTL4, GAK, GALNT2, GGN, HDAC4, KRT1, LAG3, LCP1, LDAF1, LMTK2, LRBA, LRRC4, LY6G5C, MAB21L2, MAD1L1, MCF2L, MEIS1, NCOR2, NELFA, NLGN2, NR2F1, OBSCN, PARVG, PGAP6, PLCL2, PLEC, PNLDC1, PRDM16, PTGR3, PTPRN2, RASA3, RBFOX3, RIPOR2, SART1, SATB1, SEMA7A, SLC22A23, SLN, SMAD3, SMAD7, SND1, SPPL2C, SSBP3, SUN1, TEX29, WFIKKN2, ZIC5

Column: pgen.1007707.s010.xlsx-Neuron-Unnamed_3
Genes (24): ARHGAP32, ATP11A, CUX1, DLGAP2, FAM107A, HDAC4, KCNC1, LAG3, LRBA, LZTS3, MAB21L2, MAD1L1, MCF2L, NCOR2, NELFA, OTX2, PARVG, PLEC, RIPOR2, SEMA7A, SUN1, TEX29, ZIC4, ZIC5

Column: pgen.1007707.s010.xlsx-Neuron-Unnamed_4
Genes (17): ADAT3, ANKFY1, CARD14, CNP, DIP2C, GPR37L1, GSDME, KCNQ1, LGALS3BP, MBP, PRDM16, PRRT1, RGS12, RNASE1, SCAMP4, SH3BP4, TRIM5

Column: pgen.1007707.s010.xlsx-Neuron-Unnamed_5
Genes (81): ADAMTS16, ADGRD1, AGAP1, AGO2, AMPD3, ANKRD11, ANKRD44, ANKRD53, ARRDC2, ASB2, ATP11A, BHLHE40, C15orf62, CHLSN, CUX1, DDX39B, DIP2C, DLGAP2, DNAJC17, EIPR1, EXOC3, FAAP20, FAM180A, FOXK2, FOXO6, GCM2, GPR78, HDAC4, HTR2A, IGSF9B, KAT14, KAZN, KCNAB2, KCNC1, KIF26B, LMF1, LRRC4, LZTS3, MACROD1, MAD1L1, MBP, MCF2L, MYOM2, NCOR2, NELFA, NLGN2, NUAK1, PARVG, PCSK6, PET117, PFKP, PLCD4, PLEC, PPP1R1B, PPP2R2C, PRRT1, PTP4A3, PTPRN2, RANBP17, RGS12, RIMBP2, RIPOR2, RNASE1, RPL3, SHANK2, SLC38A11, SLC7A8, SND1, SORCS2, SPARCL1, SPTBN2, SSH1, SYNJ2, TBCD, TEX47, TNFSF13B, TRIM62, TSPAN9, TUBGCP3, UPP1, ZNF804B

Column: pgen.1007707.s010.xlsx-Neuron-Unnamed_6
Genes (71): ABTB3, ADAP1, ADARB2, AHRR, ANGPT2, ANKRD11, ANKRD44, ANKRD53, ARHGAP32, ATP11A, BNIP3, CCR6, CEP295NL, CYRIA, DLGAP2, EGR1, EMP2, EOGT, FAM13C, FOXK2, FOXO6, FOXP1, FSTL4, GAK, HDAC4, HLA-DMA, HTR2A, KAZN, KCNC1, KRT1, LAG3, LARP4B, LCP1, LGALS3BP, LMTK2, MACROD1, MAD1L1, MCF2L, MCPH1, NCOR2, NELFA, NFASC, NR4A2, NXN, OLR1, PARVG, PDGFA, PLCL2, PLEC, PNOC, PRDM16, PRKAR1B, PTGR3, PTPRN2, RASA2, RBFOX3, RPL3, SLC17A6, SLC38A11, SLC6A1, SPSB1, SSBP3, SUN1, TBCD, TEX29, TEX47, TIMP2, TMEM52B, TUBGCP3, VWA5A, ZNF804B

Column: pgen.1007707.s014.xlsx-TPExp_table_prettify_1-Associated_Genes
Caption: of the same VMRs identified previously in our population-based analysis of umbilical cord-derived fibroblasts (**S8 Table**)  VMRs identified in cultured isogenic fibroblasts grown under conditions of increasing cell density and nutrient deprivation.(XLSX)  Click here for additional data file
Genes (77): ABI1, APCS, ASB4, ASZ1, ATOH7, B4GALNT2, BMERB1, C5orf47, CAMTA1, CCDC152, CCDC185, CD6, COL11A2, CRACD, DEGS2, DLGAP2, DLX5, DSCAML1, DSG1, FERD3L, FSD1, GJB2, HDC, HLA-DOB, HOXA3, IGF1R, IL5RA, KLF14, KLK4, KRT6C, L3MBTL1, MAGEL2, MBNL2, MKRN3, MYL1, NEDD4L, NPTX1, NRXN1, NUTM1, OR14J1, PAX6, PCDHB3, PCGF3, PGK2, PITX2, PPIE, PRR23C, PTGR3, PTPRE, RIMBP2, SASH1, SCAND3, SERTM1, SHANK2, SLC35F3, SPACA1, SPRR4, SRGN, STK3, SYCE1, TFAP2B, TGM2, TKTL2, TMEM182, TNFAIP3, TNXB, TOX3, TPO, TRIM10, TSHR, TTC39C, UBASH3A, USH1C, VWA1, ZBTB18, ZNF311, ZNF331
